Source: Rummagene, which extracts columns of genes from supplementary tables. Genes are given as human symbols even where the study used another organism, and not in the table's order.

Genes (21): BRD2, COL11A2, DAXX, FLOT1, HSD17B8, KIFC1, NECTIN2, POMT1, PSMB10, PSMB8, PSMB9, RING1, RPS18, RXRB, SLC39A7, TAP2, TAPBP, TCF19, TUBB, ZBTB22, ZNF384
Column: 1471-2164-8-251.nxml--Abbreviation
Caption: pseudogene, lacking the first three exons. The core region PSMB8, PSMB9, PSMB9-like, PSMB10 and TAP**2**  Sequence comparison between antigen presenting genes in the MHC IA and IB regions in Atlantic salmon and rainbow troutPSMB8PSMB10PSMB9-likePSMB9TAP2

Genes (9): BRD2, PSMB10, PSMB8, PSMB9, RING1, RPS18, TAP2, TUBB, ZNF384
Column: 1471-2164-8-251.nxml--Alias

Paper: PMC1971071
